Paper: PMC12700743
Gene lists read by software from the paper's tables and supplementary files (Rummagene). Names were converted to human gene symbols, whatever the organism studied; row order is not kept.

Column: cm9-138-3083.nxml-Table_1-Genes
Genes (15): APC, CDH1, HLA-A, HLA-C, HLA-DRB1, HLA-G, MICA, NLRP3, OGG1, TLR1, TLR10, TLR4, TLR5, TLR9, XRCC1

Column: cm9-138-3083.nxml-Table_3-Gene
Genes (7): APC, ARID1A, CDH1, CTNNA1, PIK3CA, RHOA, TP53
